Gene lists read by software from the paper's tables and supplementary files (Rummagene). Names were converted to human gene symbols, whatever the organism studied; row order is not kept.

Genes (6): SLC7A5, SLC6A14, SLC36A1, SLC38A1, SLC1A5, SLC38A2
Column: fonc-15-1509662.nxml-Table_1-Unnamed_1

Paper: PMC12011608
